Paper: PMC3946915
Source: Rummagene, which extracts columns of genes from supplementary tables. Genes are given as human symbols even where the study used another organism, and not in the table's order.

Column: v1.xml-TABLE_III-Candidate_gene
Genes (5): SNAI2, ZFHX4, BMPR1A, CRKL, GATA4
